Paper: PMC7341640 (part 1 of 2)
Gene lists read by software from the paper's tables and supplementary files (Rummagene). Names were converted to human gene symbols, whatever the organism studied; row order is not kept.

Column: 13058_2020_1304_MOESM8_ESM.xlsx-Ranked_TFs_EMAT1-EMAT1_ranked_list; 13058_2020_1304_MOESM8_ESM.xlsx-Ranked_TFs_EMAT2-EMAT2_ranked_list; 13058_2020_1304_MOESM8_ESM.xlsx-Ranked_TFs_EMAT3-EMAT3_ranked_list; 13058_2020_1304_MOESM8_ESM.xlsx-Ranked_TFs_EMAT4-EMAT4_ranked_list
Caption: the expression of 1338 transcription factors (TFs) present in the METABRIC dataset (Supplementary Table S**7**)  Additional file 8: Table S7 Differential expression analysis of TFs for each EMAT cluster. The table content is provided as a separate xlsx file. The p-values were obtained using a two-sided t-test and were corrected for multiple hypothesis testing
Genes (1329): OVOL1, SUPT3H, ZBTB35, KAT5, OTP, SIX5, DLX1, HES6, PHC1, DRGX, SOX30, LMX1A, TSHZ1, HOXA7, EYA3, NR3C1, NKX6-1, CREB5, EGR4, CDX2, ZNF415, NKX2-1, ZRANB2, SMAD4, NR2C1, DENND4A, DEAF1, MXD3, MBD2, SPEN, MYT1L, PPARD, VPS72, ZIC4, TRIM33, RNF13, NCOR1, DIDO1, E4F1, ARX, LZTS1, ZNF202, ZNF256, ZNF174, PRDM16, BHLHE22, METTL3, POU6F2, NR1D2, CEBPA, SCML1, KMT2A, RNF141, ZPR1, HES1, GLIS2, MAPK8IP1, FOS, ZHX3, ZBTB7B, EN1, SNW1, ZNF165, TFDP2, FOXJ2, CBFA2T3, DBP, HOXB2, GTF2E1, ISL2, TAF1B, BTF3, SMARCA2, MLLT6, RERE, PLRG1, THRAP3, AHR, TECPR1, TNRC6A, LMO7, MED27, CHD6, CDX1, MAFB, STAT4, CSRP1, EYA1, CREB3L1, RIMS3, TAF2, HES5, IRF1, VEZF1, ZAR1, TFAP2A, NFATC3, MAFG, SOX3, FOSL2, MEOX2, GLI3, THRB, ATRX, UBTF, PRICKLE3, ESX1, RRN3, GSC, UTF1, MEIS1, TCF4, HMGA2, ZNF146, NCOA6, AR, VENTX, DDIT3, INTS4, RBPJ, POU4F1, ZFP64, KLF2, FOXN3, IRX1, DTX2, HLTF, HOXA6, LARP1, KLF15, XBP1, LAS1L, HOXD9, MEF2A, POU2F3, HMGN2, NCOA4, ZNF160, NPAS1, ZNF668, GRHL1, SETD4, ZFHX3, FOXA3, ECD, HES7, HOXB6, ZNF185, CBX8, GTF2A2, DRAP1, SOX11, MED21, TCF19, HOXA4, ZBTB48, FAM20C, IGHMBP2, INSM2, ZNF8, SP1, MYT1, ASCL1, OTX2, ZNF581, ZNF221, ZFX, ZNF254, POU2F2, HOXD4, TCF20, CDR2, ZBTB39, NFE2L2, PER2, DPF2, PROP1, TBX15, FOXD2, MYCL, FOXB1, NR4A2, EPAS1, KLF9, ATF2, ZFY, HES4, LIN28A, PSIP1, NFKB2, CRIP2, TULP3, ZNF236, GBX2, MLLT10, SALL4, SOX5, TRIM10, MLLT3, HNF1B, TCF12, FOXD3, SOX10, PTTG1IP, NFIB, BAZ2A, MED14, SIX4, GCM1, TFAP2B, BTBD3, SMAD1, NR1D1, MIEF1, ATF4, HOXB1, ZBTB6, REV3L, MTA2, SNAI1, ZBTB38, ATF7IP, ZNF138, GTF3C2, SOX9, ZXDA, FOXQ1, PAX2, HCFC2, ID4, ASH2L, TBR1, TBX2, TAF7, TCEAL1, ZNF281, LSR, ZNF219, MYOD1, RNF41, TLX2, PHRF1, PSMC5, ATXN2, NPAS2, MED23, ZNF75A, NR5A1, ZNF559, EVX2, PDX1, ERCC3, CTCF, ZKSCAN3, TAF10, E2F2, SSX5, ZNF277, REPIN1, SMYD5, PRDM4, STAT2, FOSB, BARX2, ZNF22, ATF3, LMO4, HNF4A, PRDM11, GATA1, INSM1, RARB, NFX1, SAMD4B, ZNF273, HOXC10, SOX2, DMRT1, TAF15, HAND2, MEOX1, MECP2, TRMT1, HIVEP2, HSFX1, PAX3, L3MBTL1, DPRX, ZNF319, KDM4D, PER3, NR1H4, CREB3, FOXP2, ZNF414, ZNF182, ZNF461, ZNF24, CNBP, TFDP3, ETV7, BANP, ARID3B, HDAC2, RFX4, CRX, SHOX2, PRF1, HOXA1, SIX2, PITX2, PRDM12, ZNF35, RCVRN, DMTF1, PDLIM5, SMAD5, RFXANK, RNF10, ESRRA, ZNF248, PIAS2, HOXA9, WDR45B, SRA1, HOXA11, FOXE1, ZNF646, GABPA, EP400, IRX5, NFIL3, E2F1, ZNF132, AIRE, NKX3-2, ZIC5, ZNF708, DMRTA2, NFIA, RNF8, HOXA5, THRA, MID1, TEAD1, MYC, NR2F2, RBL1, GATA3, EGLN2, HES2, SRY, SMARCE1, ZIC1, IER2, ZNF232, ZNF143, HOXA10, TGIF1, NFKBIL1, FOXI1, IRX3, ZNF483, RBBP5, IKZF5, EOMES, TCFL5, SLC33A2, UBR4, HEXIM1, TGFB1I1, TRIM3, POU3F3, TRIP13, BARHL2, ZFHX4, TEAD2, FOXK2, NR4A3, ARNT, YEATS4, RNF14, CHD4, ZNF213, HSF4, CEBPG, TRIM38, TFDP1, SATB1, MTF1, NFAT5, TSHZ3, CHD1L, KMT2D, ILF3, ELF4, EBF1, FOXO1, ZNF408, IRF8, LMO1, DCP1A, SSX4, SP4, SMARCC2, SAFB, SEBOX, HOXB9, CORO1A, AFF2, EGR1, ZNF184, SSX2, MICALL1, PKNOX1, KIAA0040, TCEAL9, HOXA2, SUPT20H, MSX2, BCLAF1, KLF3, ZBTB11, ZNF90, KLF13, LMX1B, KLF11, NFKB1, TWIST1, MLX, TAF6L, CBX7, HOXD12, GSX2, TTLL5, NEUROG1, TRPS1, ZNF630, ZNF831, GLI2, ZNF135, RNF144A, CHD5, RXRA, RING1, GATA5, NKX2-8, OSR1, MTF2, ELF5, SOX8, CIC, ZNF76, IRF6, POU3F1, EED, MYCN, FOXN1, TAL2, SREBF2, MGAT5, SNAI3, ZNF85, CELF3, ZNF410, ZNF266, CHD3, MNT, ZSCAN26, LMO3, RFX3, ELK4, RFX1, ADNP2, BCL11B, GATA6, PHF11, ARID3A, ZIC2, ZNF20, HOPX, YY1, USF2, MTA1, SIAH1, FOXO4, TEAD3, NR2F1, SNAPC3, PPARG, NKX6-3, FOXP1, ZNF43, GTF3C5, NEUROD2, BAZ1A, MXI1, MANSC1, STAT5B, TONSL, TPRX1, FOXS1, DLX2, ZBTB14, ZNF92, LRRC14, SATB2, ATF1, RNF114, NEUROD6, FOXJ1, CBX1, STAT6, NR4A1, EMX1, HOXB3, CEBPZ, RELB, NEUROG2, SMARCA5, ISL1, TEF, KMT5B, RBPJL, PAX4, CBX2, POU5F2, HOXD11, CNOT4, PLAGL1, ZNF416, ASCL3, TBX20, PAX6, SETBP1, ZNF208, GTF3C1, MEIS2, ERF, HOXB4, SMARCAD1, ZNF250, ARID1B, MYCBP, CRIP1, FHL5, PITX3, ZNF200, DMRT2, ZNF318, RBL2, AFF4, LYL1, ZSCAN21, CREG1, HLX, MLLT1, TRIM62, ZNF197, HIVEP1, FEZF2, JUN, ESRRB, FOXA1, FUBP1, RUNX3, SAP18, ZEB2, TRIOBP, GTPBP1, USE1, SUPT4H1, LHX4, HMX2, ESR1, PRDM14, ZHX2, NHLH2, ZBTB47, GSC2, FOXH1, MZF1, TP73, POU2AF1, SMAD3, SMAD2, ZNF605, ZNF133, ZMYM5, HLF, TOX, TGIF2LX, ZSCAN9, MED7, DLX3, ZNF692, ATF6B, PREB, TGIF2, TRIP6, ZNF83, ZNF107, ZNF117, PHTF1, PURA, AKAP17A, RBBP9, PAXIP1, GCM2, GATA4, AFF3, ONECUT1, EGR3, PHOX2B, ZNF669, NEUROD1, ZFHX2, CITED1, ALX1, BAZ2B, MYBBP1A, TULP4, NKRF, ATF6, IKZF2, RORB, SOX21, SMARCA1, HOXB8, ZNF214, RLF, SP3, DACH1, TAF1, CLOCK, ZNF629, SIN3B, NCOA2, GTF2H1, BCL6, ZNF282, PRDM10, HIRA, MAF, TRIM24, LHX1, SAP30, ZNF263, ZNF443, GTF2H2, MYB, LHX3, ERCC2, BCL3, ZBTB7A, KLF16, KDM5C, HMBOX1, ZFAND3, MNX1, TFEB, PAX7, LHX2, ZMYM6, RNF115, FOXC1, TFCP2, TBX18, ZNF239, GSX1, SMARCAL1, ETV1, ERGIC2, IFT172, ZNF354A, BRF1, SOX13, NFE2L1, TFEC, EZH1, REL, ZNF286A, ALYREF, POU4F2, DR1, HMGB2, ZNF234, KLF6, DPF1, NRF1, ZNF12, ZBTB20, PROX1, SOX15, BPTF, NEUROG3, ETV3, PRRX2, ZNF430, IRX2, GTF2B, BACH2, FHL1, HOXB5, GABPB1, YBX2, ALX4, DEPDC7, VAX2, NR1H2, SSRP1, SF1, HEY2, RREB1, ESR2, ZNF460, KDM3B, MAML3, AFDN, ARHGAP35, SAP30BP, ALX3, HSF2, SIM2, MNAT1, SNAPC5, HIC1, TGIF2LY, ARID5A, ATOH7, TCERG1, PRDM6, TBPL1, CEBPB, ZNF324, ZNF358, NKX2-2, TFE3, ENTREP3, E2F6, NKX1-1, ELK3, ZMYM3, ZNHIT6, POU6F1, ZNF592, PCGF2, MYF6, SOX17, ZNF593, RNF113A, ZNF267, POU4F3, NSD2, SIAH2, NMI, ZBTB24, MIS18BP1, HOXC13, PRDM13, FOXG1, WT1, ETV5, SALL2, HR, LEF1, MECOM, CBX3, TBX21, TRIP10, ZSCAN2, ZNF16, ZNF706, ST18, MEIS3, IRF4, HOXC9, PRDM1, ONECUT2, TNFRSF11B, ATF5, NR2E3, TAF4B, ELF2, ESRRG, SUB1, KAT2A, TULP1, ZKSCAN7, FOXP3, RNF103, MKX, MED6, EP300, MED17, ATOH1, TCF7, HSFY1, RORA, ENO1, BAP1, NAB2, GLIS1, TSC22D4, ETV4, SIM1, ZFPL1, SCAND1, TAF1C, TAF5, SMAD9, LHX9, PLAGL2, ZNF334, KLF14, ERG, BTAF1, FOSL1, POU2F1, FOXF2, MSC, TAF9, FOXD1, PACS2, HIF1A, LZTR1, MEFV, ZNF106, CBX6, HESX1, ZNF142, ANP32A, CEBPD, CNOT3, SERTAD2, NCALD, TAF4, TBX22, OLIG1, CEBPE, POU5F1, ZNF195, PAX9, GTF3C3, ZKSCAN4, BAZ1B, BRD3, ZNF552, TMF1, PATZ1, NCOA1, GTF2E2, IRF2, PHF3, ELF3, PBX4, TBX1, ZFP69B, POU3F2, HDAC4, SCRT1, NKX2-5, ERCC6, NR2F6, NR0B1, TRIP11, ZNF136, FOXL1, OPTN, ZNF80, TADA2A, ZNF205, PFDN5, SUPT6H, TRIP4, ZSCAN10, BRD4, TP53I13, SERTAD1, ID1, CSRP2, FOXJ3, USF1, NFKBIB, NR6A1, RELA, ZNF444, TLX3, TCF7L1, PRDM15, ZDHHC1, COPS2, VSX2, HOXD3, ZBTB40, NFE2L3, DLX5, SND1, HSF2BP, RUNX1T1, MLXIP, ZNF7, ZBTB43, SOX1, ADPGK, MAZ, CNOT8, NR1I2, ZNF3, HOXC8, PGR, PKNOX2, NFYA, LDOC1, TRIM13, POU3F4, RB1, TSHZ2, BHLHE41, RORC, ZNF74, ZKSCAN8, BHLHE40, HOXB7, KLF4, RNF24, PER1, CIRSR, ARC, ZHX1, PLAG1, MORF4L2, TRIM26, E2F4, TAL1, FOXN2, NR1I3, TEAD4, TFB2M, ZNF19, GTF2H4, SPI1, DPF3, TBP, ZNF275, SMARCB1, ARIH2, STAT1, JUNB, PBX3, UBP1, IRF5, CUX2, MAFK, MAMLD1, MED24, ONECUT3, ETS2, PAX1, PAX8, PPARGC1A, SALL1, ZNF264, FOXO3, TSC22D3, HMX1, BMAL1, ZNF37A, RAX, HMX3, RASSF7, E2F5, LITAF, ZNF711, ZNF155, ZNF682, ZNF212, MORF4L1, ZNF32, RXRB, BNC2, SP2, DMBX1, SNAPC4, POU1F1, NFIX, BACH1, PPARA, CTNNB1, ZBTB21, BMI1, VSX1, DBX2, AATF, SIX1, MED15, HMGXB3, KLF12, AFF1, BNC1, TTLL4, HMGA1, ABT1, ZNF222, NUFIP2, LDB1, KEAP1, ZSCAN12, FOXA2, ELF1, PRRX1, ZFP91, ZNF217, NR1H3, SIX3, RFX5, ZNF2, PCM1, ARFGAP2, MXD4, ZNF423, CASK, ACVR2A, ZNF331, TAF1A, HOXB13, YBX1, TBC1D10B, MIER1, HOXD10, ZFPM2, NR2C2, ZNF691, CBX4, ZNF41, FLI1, BCL11A, HNF1A, ZNF746, NFATC1, PRDM9, ZNF23, HAND1, ID2, SPDEF, KLHL5, TCF15, HOMEZ, KLF10, ZMYM4, HOXD8, TSC22D1, NFRKB, ZBTB32, ASH1L, CREBZF, RFX2, BATF, ETV2, FOXL2, MGA, RUNX2, MAX, ZFPM1, ATG4B, SOX6, PPP1R13L, NFKBIA, MED1, ZNF14, TULP2, CSRP3, PRDM8, SNAI2, RCOR1, BSX, RLIM, HIF3A, NFIC, TADA3, HMG20B, TFAP2C, IRF3, MAFF, MEF2C, DLX4, FOXC2, BRD7, HSF1, FOXE3, BRPF1, HEYL, KLF7, RUNX1, NR2E1, SETDB1, IRF9, SUPT16H, YBX3, ZBTB33, MED26, UNCX, SOX14, ZNF79, HOXC6, FOXD4, ZNF141, NKX1-2, TP63, ZIC3, EZH2, CAND1, TUB, BRD1, SSX7, TFAP2D, TAF3, STAT3, SALL3, MNDA, TRIM15, GTF3A, IRX6, HOXD1, ZBTB18, TBX6, LBX1, KLF5, TMEM121B, TAF13, HOXA3, HOXC11, ZNF91, EMX2, E2F3, ATN1, TSC22D2, PITX1, ZNF26, MYBL2, ID3, ZNF18, RARG, ZFP36, ZNF169, SMARCC1, SMAD7, HDAC1, NOBOX, ELK1, PMF1, NFE2, ZNF251, SOX4, RNF4, ZNF207, ZNF230, ZDHHC17, FHL2, NCOA3, OLIG3, CHD1, VDR, ZNF44, LIMA1, ZKSCAN5, HEY1, GFI1B, BRD2, TCF21, IKZF3, REST, BARHL1, ZFP62, MLXIPL, ARID5B, HHEX, CREBBP, HOXA13, PRDM5, EHF, RXRG, KLF1, TFAP4, ZNF124, MIXL1, ZNF180, SART3, PRR7, ZBTB17, TAF6, SMARCA4, SOX18, VAX1, VGLL1, ZNF140, NAB1, NR3C2, ZNF157, MED12, NKX2-3, ZBTB16, NR5A2, SRCAP, ZXDB, ZFR, ARNT2, LHX6, NRIP1, SUPT5H, ZNF224, FOXM1, ERMP1, ETV6, NEUROD4, LHX8, BARX1, KCNIP3, ZNF148, GATA2, GTF2A1L, TFB1M, TBXT, CBX5, ZXDC, GTF2I, PIAS3, BRPF3, MBNL2, SHOX, CUX1, LTN1, GTF2A1, DLX6, OLIG2, JMJD4, RHOXF1, RARA, RHOXF2B, ZNF362, ZMYND11, BATF3, ZNF30, OTX1, HIC2, MYF5, ZFAND5, COPS5, DBX1, ZFAND6, STAT5A, TRIM28, CDX4, ZFP36L2, CNPY3, PML, JARID2, ZNF274, KLF8, ZNF613, BLOC1S1, ADNP, MSRB2, ASCL2, CDK8, FEM1A, DMRTC1, ZNF672, SIX6, ZBTB25, ZEB1, TBX5, IRF7, ZNF576, BRDT, PHOX2A, TBX4, ZNF268, TOX3, KLHL21, TIMELESS, SSX3, ZNF33B, MXD1, EVX1, TRIM27, PRDM2, LDB2, SLC25A40, NFATC2, EN2, TBL1Y, HOXC12, TAF12, TAF5L, SREBF1, MED16, HMGB1, ILF2, CREB1, CITED2, GTF2F2, MYOG, TBX3, ZNF211, SSX1, MEF2D, CDK7, GLI1, ZNF189, FOXF1, CHD2, GTF3C4, HOXD13, ETS1, MITF, EYA4, EYA2, SNAPC2, CREM, PCGF3, NR0B2, NKX6-2, ZNF235, ZNF473, NCOR2, CASZ1, MESP2, GTF2H3

Column: 13058_2020_1304_MOESM8_ESM.xlsx-Ranked_TFs_EMAT1-Ranked_list_underexpressed
Genes (50): TAF6, SUPT16H, NR2F6, ZNF408, TTLL5, GTF3C1, SMARCA4, SLC33A2, CASZ1, ZNF76, TULP3, ZNF165, IRX3, ZNF20, BRD3, PIAS3, ZNF133, OVOL1, SMARCC1, HES1, HMG20B, SIX4, NCOA6, MYB, CNOT3, ZNF605, ERCC3, TRIM28, PPP1R13L, ZNF142, ERMP1, SNAPC4, ZNF692, ELF3, RNF141, MXD3, ZNF282, MTA1, TFAP2A, IFT172, LSR, SREBF1, JMJD4, ENTREP3, ATXN2, IRX5, GTF2H4, TFAP4, RASSF7, IRF6

Column: 13058_2020_1304_MOESM8_ESM.xlsx-Ranked_TFs_EMAT1-Ranked_list_overexpressed
Genes (50): MSC, MEOX1, PRF1, SPI1, ERG, MAX, ZNF831, IKZF3, HLX, HHEX, ETS1, MAFF, IRF8, ZFP36, PRDM8, NMI, IRF9, CORO1A, BHLHE22, CEBPA, IRF1, ID2, LYL1, FOXO1, PHF11, ID3, BCL11B, KLF2, ZFP36L2, HOXD12, FOXN2, MAFB, RB1, ZEB2, RELB, MEF2C, ZEB1, RUNX3, STAT1, POU2AF1, BATF3, CNPY3, ZBTB32, EOMES, MNDA, FLI1, FHL1, ELF4, JUNB, STAT4

Column: 13058_2020_1304_MOESM8_ESM.xlsx-Ranked_TFs_EMAT2-Ranked_list_underexpressed
Genes (50): SNAPC3, PHTF1, FUBP1, OTX1, ZNF165, IRF1, STAT1, NFE2L3, TRIP13, HIVEP2, THRAP3, MNDA, TAF5, ZNF318, FOXM1, EZH2, CNPY3, RNF113A, PSIP1, SAP30, SPI1, TGIF2, ZNF576, ELK4, IRF2, FOXN2, ERG, E2F2, ZNF831, ATF5, HMGB2, NR2C1, RARB, RUNX3, ZFP69B, BCL11A, RBL1, ELK1, ETV7, CEBPZ, RFX5, PRF1, EN1, SSRP1, CORO1A, HESX1, CIRSR, CHD2, CEBPG, MAFF

Column: 13058_2020_1304_MOESM8_ESM.xlsx-Ranked_TFs_EMAT2-Ranked_list_overexpressed
Genes (50): FOXO1, XBP1, BNC2, PCGF2, LIMA1, FOXA1, NR2F1, ZNF668, HOXA5, NKX3-2, PRRX2, TGFB1I1, ZBTB16, SNAI2, RCVRN, ZNF423, GLI2, TSHZ3, ZNF613, TP63, TFAP2B, TSHZ2, MTA1, CRIP2, GLI3, AFF1, SOX13, ZFHX4, HEYL, TCEAL9, ZFPM2, HOXC8, TCF4, MSX2, LDB2, MEIS3, MEIS1, CSRP1, RUNX2, ZFHX3, PPP1R13L, SPDEF, LZTS1, RNF144A, EPAS1, BHLHE41, RXRA, EBF1, SALL4, FOXF2

Column: 13058_2020_1304_MOESM8_ESM.xlsx-Ranked_TFs_EMAT3-Ranked_list_underexpressed
Genes (50): MAFB, ZFHX4, RUNX2, ETS2, TCF4, FOXF2, EPAS1, EMX2, TSHZ2, YBX1, RUNX3, YBX3, PRRX2, ARID5B, RNF144A, LZTS1, PRDM8, TGFB1I1, TBX15, FHL1, BATF3, ZEB2, BHLHE22, TSHZ3, PRRX1, ETS1, HOXD12, LYL1, GLI2, HIVEP1, MSC, ZFP36L2, CSRP2, EBF1, NKX3-2, FOXO1, TBPL1, IRF8, ID1, ID3, ZEB1, ZFPM2, LMO4, ETV5, STAT4, ZNF423, PTTG1IP, SNAI2, BNC2, LDB2

Column: 13058_2020_1304_MOESM8_ESM.xlsx-Ranked_TFs_EMAT3-Ranked_list_overexpressed
Genes (49): RNF41, SREBF1, INSM1, ZNF205, CHD6, ZNF444, GATA3, ZNF174, RNF141, ZNF691, TFAP4, CASZ1, AFF3, ZNF182, ZNF180, MYT1, ESR1, KIAA0040, MYCBP, VEZF1, SLC33A2, TBX3, KAT2A, ERCC3, ZBTB40, USF2, ATXN2, ZBTB43, TAF6, ZNF629, ZNF20, ZNF646, NPAS1, HSF4, ZNF76, ZNF552, ZNF165, NR2F6, SNAPC2, MYB, DBP, SIAH2, RORC, ASCL1, DACH1, OVOL1, HMG20B, SRCAP, SMYD5

Column: 13058_2020_1304_MOESM8_ESM.xlsx-Ranked_TFs_EMAT4-Ranked_list_underexpressed
Genes (49): ZBTB48, RNF103, PCGF2, AR, SETBP1, ZNF91, DACH1, TCEAL1, CRIP2, RORC, FOXA1, NPAS1, RERE, PER2, VEZF1, ZFHX3, NRIP1, BHLHE40, KIAA0040, SAP18, HOXB2, ESR1, MEIS3, TFAP2B, MED16, AFF1, GLI3, BATF, MXD4, TOX3, LIMA1, TRIM3, ZNF552, ZNF211, TBX3, SREBF1, MYB, FOXP1, GATA3, PURA, SPDEF, CRIP1, RXRA, SALL2, CASZ1, SNAPC2, PFDN5, BLOC1S1, XBP1

Column: 13058_2020_1304_MOESM8_ESM.xlsx-Ranked_TFs_EMAT4-Ranked_list_overexpressed
Genes (50): E2F3, TRIP13, CEBPG, MAMLD1, POU4F1, RNF8, OTX1, TCF7L1, GRHL1, SOX8, ZNF286A, NFE2L3, DLX5, NFIB, ETV6, BCL11A, KMT5B, MID1, ZFP69B, ELF5, GTF3C2, ZNF124, MICALL1, TTLL4, YBX1, FOXC1, ALYREF, FOXC2, ELK4, SOX10, VGLL1, ENO1, TFDP1, SIX3, BTBD3, CEBPB, YBX3, E2F5, HDAC2, CSRP2, NKX2-5, ILF2, EZH2, NFIL3, SOX4, FOXQ1, KLF11, FOXM1, LMO4, EN1

Column: 13058_2020_1304_MOESM5_ESM.xlsx-Cox_uniivariate_EMATgenes_METAB-Unnamed_0; 13058_2020_1304_MOESM4_ESM.xlsx-Ranked_genes_EMAT1-EMAT1_ranked_list_of_differentially_expressed_genes; 13058_2020_1304_MOESM4_ESM.xlsx-Ranked_genes_EMAT2-EMAT2_ranked_list_of_differentially_expressed_genes; 13058_2020_1304_MOESM4_ESM.xlsx-Ranked_genes_EMAT3-EMAT3_ranked_list_of_differentially_expressed_genes; 13058_2020_1304_MOESM4_ESM.xlsx-Ranked_genes_EMAT4-EMAT4_ranked_list_of_differentially_expressed_genes
Caption: < 0.01 included six EMT and seven MAT genes (out of 13, Supplementary Table S**4**)  Additional file 5: Table S4. The association of EMAT genes with survival outcome. The p-values are obtained using a univariable Cox regression analysis
Genes (342): FBN1, ROR1, GNAL, STARD13, DNAJC3, CASP1, FGFBP1, TENT5C, KLK7, LAD1, DSC2, UCHL1, PI15, DSG3, IFITM1, MME, MLPH, SERPINB2, GLYR1, LRP2, IGFBP2, ESRP2, ANXA8, KLK5, PDGFC, LGALS9, CDKN2C, ITGB4, DHX58, S100A7, PLS1, KCNK1, IL1RN, TLR3, LMCD1, IFIT2, LRIF1, CORO1A, FAM20A, SESN2, IL4R, FGFR3, CFB, PPM1D, F11R, THBD, PRR16, ADTRP, CA2, MYO5C, MMP17, DLC1, DDR1, NID1, CAMK2B, CTH, IRF6, ANXA8L1, JAG2, PMP22, S100A14, DRG1, MYO1D, PLA2G7, STAT2, KRT6B, PIK3R3, CTSV, KLK8, DDR2, S100A8, COL3A1, STK17B, SPOCK1, CRYAB, TSPAN1, CYP27B1, TP63, KANK2, SPRR1A, TSHZ1, KRT18, FGFR2, FERMT2, EPHA1, ZCCHC24, AIM2, TBC1D3B, HAS2, COL1A2, CTSK, HS3ST2, HELZ2, NRP1, ZBTB38, ZNF208, PCSK2, P3H2, FADS2, CHN1, DUSP5, SAA1, BIN1, VIM, TNS3, TGFB1I1, SELL, ANK3, ADGRA3, SNX10, ZNF594, EPSTI1, PLAAT4, CDH1, HLA-DPB1, RHBDF2, TPM1, OASL, KRT16, GBP1, TMPRSS11E, CLDN1, PRSS8, NAIP, NREP, ABLIM1, NUP62CL, SPRR1B, ELMO3, SLC6A8, ARTN, GLS2, CXADR, COL5A2, RNF128, ANXA3, IDO1, LRRC1, ZBED2, GEM, TBX3, ALOX15B, TMPRSS4, ENPP2, LTBP1, HOOK1, SNCA, CXCL10, ZEB1, DST, ANKRD36, RASGRP3, CEACAM1, RAB25, BIK, CDH3, OCLN, MXD1, WDR47, KLK10, SAA2, IL1B, STC1, TMEM40, NEBL, IGFBP3, SYNJ2, CFI, CDC50B, HLA-DRA, C2, DPT, LOXL4, ESRP1, ENOX1, TMEM140, PTN, HSPA1A, A2M, PPM1K, KRT14, CCR1, RTP4, IGFBP4, DCN, LSR, RSAD2, RGS4, XYLT1, NECTIN3, TAGLN, PDGFRL, RPS6KA1, PRKCH, BDKRB2, VSNL1, SERTAD1, FSTL1, RNASE1, TSPYL2, TNFSF13B, SLC14A1, CST6, CELSR2, TRPC1, MMP2, ZNF165, BST2, CYBRD1, TTC3, CREB3L1, TUBA1A, PLPP3, MPZL2, ELL2, ALDH1A3, NMU, SYNC, KRT81, LTBP3, RIGI, ERMP1, KIAA0040, CLU, CDH11, CXCL16, PTX3, TF, PCOLCE, ACOT1, AP1M2, IFI35, SEMA5A, BGN, CHI3L2, E2F5, CSRNP1, APOBEC3B, SYK, ARHGAP25, VCAM1, TNFSF10, CCN2, CKMT1A, GBP5, APOL1, POLR3G, COPZ2, SLPI, DNAJB4, RHOD, PTGER2, KRT15, PBK, TRAM2, CADM3, LGALS9C, WWC1, JUP, MST1R, RLN2, RAPGEF4, EXPH5, KRT17, SH2D3A, ABCA12, FZD3, STAP2, KIR2DL4, IFI30, TLR7, CXCL11, SPINT2, STAC, H2BC12, ART3, ST14, MMP1, NEFM, XDH, CCND2, DLX2, MYL9, CA9, TNFAIP6, ERRFI1, CDH2, KRT5, MRGPRX4, RGL1, SLC2A9, PRRG4, CCDC92, COL17A1, GRHL2, CCL5, FAT2, GJB3, DUSP10, FGL2, PI3, CKMT1B, CDKN1A, CYP4F11, UGDH, FST, ADIRF, POSTN, GORAB, ARL17A, NEDD4L, GBP4, EPCAM, GREM1, SRGN, NABP1, SPP1, WNT5A, SCCPDH, PERP, TNFRSF6B, PTPN3, UNC93B1, HBEGF, EGR1, IFI27, PRRX1, PCDH20, SERPINB1, OLFML3, PLK3, FAP, FCRLB, EPB41L4B, FILIP1L, TRIM29, SMPDL3B, ECM1, SPC25, CDS1, NR2F1, FBLN1
